Paper: PMC12629782
Source: Rummagene, which extracts columns of genes from supplementary tables. Genes are given as human symbols even where the study used another organism, and not in the table's order.

Column: mmc1.pdf-62-Unnamed_0
Genes (7): CYP2C9 CYP2B6 CYP2D6 CYP2C8 CYP3A4 CYP1A2 CYP2C19
